Gene lists read by software from the paper's tables and supplementary files (Rummagene). Names were converted to human gene symbols, whatever the organism studied; row order is not kept.

Genes (31): CCDC42, CEP131, CFAP43, CLIP1, CNTROB, DLEC1, DRC7, DRC9, GOPC, HOOK1, IFT172, IFT20, IFT81, IFT88, KATNAL2, KATNB1, KIF3A, MAP7, MEIG1, PACRG, RIMBP3, SEPTIN12, SPAG17, SPAG6, SPEF2, SPEM1, STK33, STK36, SUN3, TENT5C, UBE2B
Column: physrev.00009.2020.nxml--Protein
Caption: resulted in perturbations in the manchette and alterations in the nucleus and head shape (**TABLE 2**)  Knockout mouse models affecting the nuclear shape and the manchette during sperm differentiationCEP131CCDC42CFAP43CLIP170CNTROBDLEC1DRC7E-MAP-115FAM46CFUGOPCHOOK1IFT20IFT81IFT88IFT172IQCGKATNAL2KATNB1KIF3ALRGUK1MEIG1PACRGRIMBP3SEPT12SPAG6SPAG17SPEF2SPEM1STK33SUN3SUN4/SPAG4UBE2B

Paper: PMC8812575
